Paper: PMC11982971
Source: Rummagene, which extracts columns of genes from supplementary tables. Genes are given as human symbols even where the study used another organism, and not in the table's order.

Column: mmc1.docx-1-Pathogenic_Genes
Genes (10): GDI1, ANKRD17, KCNK4, SOX5, CDH15, PLP1, CUX2, SATB2, SHANK3, TBX1

Column: mmc1.docx-4-Genes
Genes (20): GLG1, USP48, TSHZ2, ZNF608, CDC42BPA, SMARCA1, DLGAP3, LRCH2, HERPUD2, AGAP2, FBXO21, TOX3, DENND1A, SCAI, TAF1L, ARHGAP30, HIVEP3, SNRNP70, GRM4, SSH2

Column: mmc2.xlsx-Sheet1-Gene
Genes (59): NF1, SCN2A, NFIX, TCF20, CACNA1A, AUTS2, ZSWIM6, KIF4A, ADNP, TREX1, SLC6A1, GALC, CREBBP, KIF1A, GRIN1, IQSEC2, COL6A3, GAMT, KDM5C, ERCC8, MECP2, PEX1, ZMYND11, CAMK2B, PQBP1, NSD1, TRAF7, EBF3, KAT6A, ZNF292, TUBB4A, SHANK3, PACS2, CTCF, TCF4, PAK3, AHDC1, KMT2C, CHD3, CTNNB1, PAFAH1B1, TBR1, ANKRD11, CCND2, CHRNA2, GNE, ARX, ASXL3, MBD5, AP1S2, SATB1, PTCH1, PCDH12, SYNGAP1, BRCA1, CDON, CDKL5, FOXG1, KDM6B
